Paper: PMC8149125
Source: Rummagene, which extracts columns of genes from supplementary tables. Genes are given as human symbols even where the study used another organism, and not in the table's order.

Column: elife-64564-supp6.xlsx-Sheet1-Unnamed_3
Caption: behavioral deficits in neurons, glia, or both (Figure 5B, C, Figure 5—figure supplement 1, **Supplementary file 6**)  Summary of statistics for alleles that are common suppressors of neuronal and glial mutant Huntingtin (mHTT)-induced behavioral impairments
Genes (27): ABL1 ACADVL ADCY5 ANXA1 ATF3 CFL2 DDX17 DNAJB1 ENAH FLT4 GABRG2 GTF3A HES1 JUN LMO7 MAP4K4 NME7 PLXNA2 PRKCA RHOBTB2 RXRA SEPTIN7 SERPINA1 SNAP23 SNX9 TIAM1 ZBTB16

Column: elife-64564-fig5-data1.xlsx-Summary-Gene
Caption: Numerical data for bar charts summarizing the improvement in behavior in Drosophila expressing mutant Huntingtin (mHTT) in neurons and glia by manipulating common pathogenic and compensatory alterations
Genes (29): ABL1 ACADVL ADCY5 ANXA1 ATF3 CFL2 DDX17 DNAJB1 ENAH FLT4 GABRG2 GTF3A HES1 HTT JUN LMO7 MAP4K4 NME7 NTRK2 PLXNA2 PRKCA RHOBTB2 RXRA SEPTIN7 SERPINA1 SNAP23 SNX9 TIAM1 ZBTB16

Column: elife-64564-supp5.xlsx-Sheet2-Human_Symbol
Caption: perturbations that improve the age-dependent behavior of Drosophila expressing mHTT in neurons or glia (**Supplementary file 5**)  Summary of alleles screened and results for common modifiers of mutant Huntingtin (mHTT)-induced behavioral impairments in neurons and glia
Genes (212): ABCA1 ABL1 ABLIM2 ACAA1 ACADVL ACSL1 ACTB ACTN2 ACTR2 ACTR3 ADCY1 ADCY3 ADCY5 ADCY9 AGT ALDH9A1 ANGPT1 ANXA1 ARHGDIB ARRB1 ATF3 ATP1A1 ATP2B2 BAG4 BCAN BIRC2 BOK CACNA1C CACNA1D CACNA1E CACNA1H CACNA2D2 CALM1 CAMK2A CAMK2B CDC42 CDH6 CDK1 CDK5 CFL2 CHD6 COL9A2 CREB1 CTNNB1 CTTN CXCR4 DCC DDX17 DGAT2 DNAJB1 DOCK3 ELAVL1 ELK1 ELOVL4 ENAH EPB41 EPHA4 F11R FABP5 FGF12 FLNA FLT4 FYN FZD5 GAB1 GABRB2 GABRB3 GABRG2 GAD1 GAPDH GLRB GLUL GNAI3 GNAO1 GNB5 GNG11 GRM1 GRM5 GTF3A GUCY1A2 HDAC1 HES1 HIP1R HNRNPA1 HNRNPA3 HNRNPM HRAS HS2ST1 HSPA13 HSPA2 IGF1R IGFBP3 INHBB INSR ITGA2 ITGB4 ITGB5 ITSN1 ITSN2 JUN KALRN KCNA1 KCNAB2 KCNB1 KCNC1 KCNIP2 KCNK1 KCNQ5 KIF13B KLHL13 LAMA2 LAMC1 LAP3 LATS1 LIN7B LIPI LMO7 LPCAT4 LRP2 LYN MAP2K4 MAP4K4 MAPK1 MYH10 MYL2 MYL6 MYO5A NFASC NFE2L2 NME1 NME7 NOS1 NOTCH3 NPAS2 NR3C1 NRXN1 NRXN2 NRXN3 NTRK2 OLIG2 PAFAH1B1 PAK1 PAK2 PAK3 PEX11A PIK3C2A PIK3CD PIP4K2A PLXNA2 PLXNB2 POLR2E PPP2R5C PPP2R5D PRKACB PRKCA PRKCD PRKCE PRKCG RAB13 RASD2 RELA RGS1 RHOBTB2 RHOC RIMS1 ROBO2 RPS6KA6 RUNX2 RXRA RYR2 SAT1 SCN1A SEPTIN11 SEPTIN4 SEPTIN7 SERPINA1 SESN3 SLIT2 SMAD5 SNAP23 SNX9 SOS1 SPTBN2 SRSF11 SRSF3 STAG2 STAT2 SYT1 SYT13 TAGLN3 TF TGFB1 TGFB2 TIAM1 TIMP3 TJP1 TLR5 TMOD1 TNC TRA2A TRAF3 TUBA4A UBE2B UBE2D3 VAMP3 VDAC1 VLDLR VWF WWC1 YAP1 YES1 ZBTB16
